Source: Rummagene, which extracts columns of genes from supplementary tables. Genes are given as human symbols even where the study used another organism, and not in the table's order.

Genes (21): CCND1, CCND2, CCND3, CCNE1, CCNE2, CDK2, CDK4, CDK6, E2F1, FGF9, IGF1R, IGF2, IGF2R, IGFBP2, IGFBP3, IGFBP5, IGFBP7, PDGFA, PIK3CA, PIK3R1, PIK3R2
Column: pone.0103744.s008.xls-Feuil1-Unnamed_0
Caption: study are presented in Figure 2 and the complete data set is accessible in **Table S6**  Quantitative expression of IGF2 signalling pathway, cell cycle and growth factor genes in IGF2-low and IGF2-high adrenal carcinoma. Results for different genes of the IGF2 pathway are presented, as determined by qRT-PCR (mRNA level) or western blot (protein level). Medians for IGF2-high and IGF2-low carcinoma, as fold change and p-value between the 2 groups are indicated. In bold: significant results.(XLS)  Click here for additional data file

Genes (26): AKT1, AKT2, CCND1, CCND2, CCND3, CCNE1, CCNE2, CDK2, CDK4, CDK6, E2F1, FGF9, GAPDH, IGF1R, IGF2, IGF2R, IGFBP2, IGFBP3, IGFBP5, IGFBP7, MAPK1, MAPK3, PDGFA, PIK3CA, PIK3R1, PIK3R2
Column: pone.0103744.s003.xls-Feuil1-Gene
Caption: determined with a four-point dilution curve. Conditions are described for all target genes in **Table S1**  Primers for quantitative RT-PCR and sequencing. Sequences, annealing temperatures, and PCR efficiencies are presented for each quantitative RT-PCR primer set.(XLS)  Click here for additional data file

Genes (2237): AAAS, AACS, AADAT, AAR2, ABCA2, ABCA4, ABCA8, ABCC4, ABCF1, ABHD15, ABHD16A, ABHD17A, ABHD2, ABHD4, ABHD6, ABI2, ABL1, ACAD10, ACAD8, ACADM, ACAT2, ACIN1, ACKR5, ACP1, ACP2, ACSS2, ACSS3, ACTG1, ACTL6B, ACTN3, ACTR10, ACTR3, ACTR3B, ACVR1C, ACVR2B, ADAM17, ADAM2, ADAM23, ADAM28, ADAMTS12, ADAMTS3, ADAT1, ADCY1, ADCY8, ADD2, ADGRA3, ADK, ADO, ADORA2A, ADPGK, ADRA2C, AFMID, AGBL5, AGER, AGFG1, AGGF1, AGPAT4, AGPAT5, AGPS, AHI1, AIG1, AJUBA, AK7, AKT2, ALCAM, ALDH1B1, ALDH7A1, ALG2, ALG6, ALG8, ALKBH8, ALPG, ALPL, AMDHD2, AMER1, AMMECR1L, AMN1, AMPD2, ANGPTL2, ANKFY1, ANKH, ANKRD11, ANKRD13B, ANKRD13C, ANKRD30B, ANKRD52, ANLN, ANO10, ANO6, AP1AR, AP2B1, AP3B2, AP4B1, AP5S1, APAF1, APBB2, APEH, APEX1, APLNR, APMAP, APOB, APOC2, AQP1, AQP8, ARAF, ARF3, ARFGAP2, ARFGAP3, ARFIP1, ARHGAP1, ARHGAP10, ARHGAP12, ARHGAP19, ARHGAP32, ARHGAP33, ARHGAP35, ARHGEF10, ARHGEF11, ARHGEF26, ARHGEF4, ARK2C, ARL13A, ARL13B, ARL2, ARL6IP4, ARMCX6, ARPC1A, ARPP19, ARRB2, ARRDC1, ARRDC4, ARSJ, AS3MT, ASAP2, ASAP3, ASB1, ASB11, ASB13, ASB4, ASL, ASNS, ASPH, ASXL2, ATAT1, ATF1, ATF6, ATG10, ATG5, ATIC, ATP1A1, ATP1A3, ATP23, ATP2A3, ATP2B3, ATP2C1, ATP5MC1, ATP6V0A4, ATP6V0C, ATP8B2, ATRX, ATXN3, ATXN7L3B, AUNIP, AUP1, AURKB, AVL9, AWAT2, AZIN1, B3GALNT2, B3GAT1, B3GLCT, B4GALT1, B4GALT6, B9D1, BAG1, BAIAP2L1, BAK1, BAMBI, BAZ1A, BBS1, BBS4, BCKDHA, BCL2L11, BCL2L13, BCL2L14, BCL2L2, BCL3, BCOR, BEX1, BHLHE41, BIRC5, BIVM, BLMH, BLOC1S5, BLTP2, BMAL1, BMPR2, BMS1, BNIP2, BOD1, BPHL, BRF2, BRI3BP, BRIX1, BRMS1, BRMS1L, BRPF1, BRPF3, BSDC1, BTD, BTF3L4, BTN2A1, BTN3A1, BTRC, BUB1, BZW2, C10orf71, C10orf88, C11orf65, C12orf57, C14orf132, C19orf12, C1QBP, C1QTNF2, C1RL, C21orf58, C22orf31, C2CD5, C3orf49, C4BPA, C4orf50, C8orf33, C9orf72, CA12, CA6, CACNA1E, CACNA2D1, CACNB2, CACNB3, CACNG1, CACYBP, CAD, CADM3, CADPS, CADPS2, CALB1, CALCOCO2, CALML4, CALN1, CALU, CAMK1G, CAMK2B, CAMKK2, CAMKV, CAND1, CAPRIN1, CARNMT1, CASK, CASP2, CASP3, CASP8AP2, CATIP, CBLB, CBLL1, CBLN1, CBX6, CCDC102A, CCDC106, CCDC122, CCDC141, CCDC167, CCDC69, CCDC71, CCDC82, CCDC87, CCDC97, CCN6, CCNB1, CCNB2, CCNC, CCNE1, CCNE2, CCNG1, CCNG2, CCNH, CCNJ, CCSER1, CD109, CD164, CD180, CD46, CD82, CDADC1, CDC14A, CDC25B, CDC37L1, CDC40, CDC42BPA, CDC42BPB, CDC73, CDCA5, CDCP2, CDH12, CDH13, CDH23, CDH24, CDIN1, CDK17, CDK19, CDK2, CDK4, CDK5RAP1, CDK8, CDKN1A, CDS2, CEACAM21, CEBPE, CELSR2, CEMIP, CEMIP2, CENPH, CENPK, CENPM, CENPT, CENPU, CENPW, CEP104, CEP19, CEP85, CEP89, CERCAM, CERS2, CERS5, CERS6, CFAP263, CFAP298, CFAP36, CFAP68, CHAC2, CHAF1B, CHAMP1, CHCHD2, CHD1L, CHD4, CHGB, CHKA, CHMP2B, CHRAC1, CHST1, CHST3, CHST4, CHSY1, CIDEB, CIRBP, CISD2, CKMT1A, CKMT2, CKS1B, CLASP1, CLGN, CLIC1, CLIC4, CLIP1, CLIP4, CLK2, CMAS, CMPK1, CMTM1, CMTM3, CMTR2, CNBD2, CNDP1, CNIH2, CNKSR2, CNNM3, CNOT1, CNOT12, CNOT6L, CNPY2, CNR1, CNRIP1, CNTD1, CNTNAP1, COASY, COCH, COL25A1, COL5A1, COMMD1, COMMD3, COMMD6, COMMD9, COMT, COPA, COPE, COQ10A, COX15, COX17, COX4I2, CPA2, CPA4, CPD, CPEB2, CPEB4, CPLX1, CPLX2, CPNE3, CPSF4, CPT2, CPVL, CRIP2, CRLF3, CROT, CRTC3, CSF2RA, CSMD3, CSNK1G3, CSRNP2, CSTPP1, CT45A6, CT47A6, CTCFL, CTXN3, CUL5, CUX1, CUX2, CX3CL1, CXADR, CXorf66, CYB561, CYB5A, CYB5R4, CYBRD1, CYP24A1, CYP2E1, CYP2U1, CYRIB, CYTH2, DAAM2, DAB2, DACT3, DAG1, DAP, DARS2, DAZAP2, DBF4B, DCAF12, DCAF6, DCBLD2, DCLRE1B, DCP2, DCTN3, DCTN4, DCTPP1, DCUN1D2, DDB1, DDHD1, DDO, DDR1, DDX21, DDX3Y, DDX46, DDX47, DDX60L, DEFB106A, DEFB125, DENND11, DENND2C, DENND4B, DENND6A, DEPDC1, DEPTOR, DERL1, DEXI, DGAT1, DGAT2, DGCR2, DHCR7, DHX30, DHX35, DHX40, DHX8, DICER1, DISP3, DLAT, DLGAP3, DLK2, DLX1, DLX2, DLX5, DMAC2, DMAP1, DMD, DNAAF9, DNAH6, DNAH8, DNAJA1, DNAJC11, DNAJC15, DNAJC19, DNAJC2, DNAL1, DNAL4, DNER, DNTT, DOCK6, DOLK, DOLPP1, DPCD, DPPA2, DRC11, DRC3, DRC8, DRD1, DSE, DSP, DSTYK, DTWD2, DTX3, DUOX1, DUSP18, DUSP21, DUSP4, DUSP6, DUSP7, DXO, DYNC2I2, DYNC2LI1, DYNLRB1, DYRK3, DYRK4, DZANK1, DZIP3, E2F5, E2F6, ECPAS, ECT2, EDA2R, EDC3, EDEM1, EDN1, EDNRA, EEA1, EEF2, EFNA3, EFNB2, EGLN2, EGLN3, EHF, EHMT2, EI24, EIF1AX, EIF1AY, EIF2AK4, EIF2B2, EIF2S1, EIF3A, EIF3I, EIF3J, EIF3M, EIF4A2, EIF4E2, EIF4EBP2, EIF4H, EIF5A2, ELOF1, ELOVL2, ELOVL7, ELP2, ELP6, EMC1, EMD, EMID1, EMP3, EMX2, ENOPH1, ENPP2, ENPP4, ENPP5, ENTPD3, ENTREP3, EPB41L4B, EPG5, EPHA4, EPM2AIP1, EPS15, ERAP2, ERGIC1, ERH, ERI3, ERICH1, ERLEC1, ERLIN2, ERO1A, ERP27, ERP29, ESD, ESR2, ESS2, ESYT1, ETFBKMT, ETFRF1, ETNK2, EVC, EXOC2, EXOC3L2, EXOSC2, EXOSC9, EXTL3, EYS, EZH1, F3, F8A1, FABP6, FAHD2A, FAHD2B, FAIM, FAM107A, FAM135A, FAM149B1, FAM168B, FAM217B, FAM219B, FAM221B, FAM234A, FAM3C, FANCD2, FAR2, FASN, FAT1, FAT4, FBL, FBXL17, FBXL4, FBXO22, FBXO34, FBXO8, FBXO9, FBXW2, FBXW4, FBXW5, FDFT1, FEN1, FERMT2, FGF1, FGGY, FGL1, FHL5, FHOD3, FIBP, FKBP11, FKBP14, FLOT2, FLT3LG, FMNL3, FMR1, FN1, FN3KRP, FNDC3B, FNTB, FOXA2, FOXM1, FOXN3, FOXO3B, FOXRED2, FRAS1, FREM2, FRMD6, FSTL1, FTH1, FTSJ3, FUT8, FUZ, FXYD2, FYCO1, FYN, FZD6, G3BP1, G3BP2, GAB2, GABARAPL1, GABBR2, GABRB3, GABRD, GADD45G, GADL1, GALC, GALK2, GALNT10, GALNT5, GALNT9, GANAB, GAP43, GAPT, GAPVD1, GAREM1, GARIN1A, GARIN4, GART, GAS2, GAS2L3, GC, GCAT, GCGR, GCH1, GCLM, GDAP1, GDE1, GDF11, GDF9, GDI1, GEM, GFRA3, GGA2, GGA3, GGCX, GID4, GINS4, GJA10, GLA, GLI3, GLIPR2, GLMP, GLO1, GLT8D1, GM2A, GMFG, GMPR, GMPS, GNA12, GNA13, GNB4, GNG11, GNG2, GNG4, GNL3, GNRH1, GOLGA3, GOLGA4, GOLGA5, GOLGA7B, GOLIM4, GOLM2, GOLPH3, GOLT1B, GPATCH8, GPBP1L1, GPHN, GPR137C, GPR149, GPR158, GPR17, GPR75, GRB14, GREB1L, GRIA3, GRID1, GRK3, GRK4, GRM1, GRM8, GRP, GRPEL2, GRPR, GSN, GSR, GTF2A1, GTF2I, GTF3C2, GTPBP8, GUCD1, GULP1, GYG1, GYS1, H1-1, H1-2, H1-3, H1-4, H1-5, H2AC14, H2AC16, H2AC17, H2AC18, H2AC20, H2AC21, H2AC4, H2AC6, H2AC8, H2BC11, H2BC13, H2BC14, H2BC15, H2BC21, H2BC26, H2BC3, H2BC9, H2BW1, H3-3A, H3-5, H3C12, H3C15, H3C2, H3C4, H3C7, H4C12, H4C2, H4C3, H4C4, H4C6, H4C8, H4C9, HACD3, HACL1, HAS2, HAUS2, HAUS4, HBG1, HCAR1, HCN1, HDAC1, HDAC2, HDDC3, HDLBP, HDX, HERPUD1, HEY1, HFE, HIBCH, HINFP, HINT1, HIP1, HIRA, HM13, HMG20A, HMGB1, HMGB3, HMGCL, HMGCR, HMGCS1, HNRNPA1, HNRNPA3, HNRNPAB, HOATZ, HOOK1, HOXA4, HOXB1, HOXC13, HOXD4, HOXD9, HPCAL1, HPGD, HROB, HSD17B7, HSDL1, HSPA6, HSPA9, HSPB7, HSPBP1, HUS1, HYAL3, HYKK, HYOU1, IARS1, ICAM3, IDE, IDO1, IDS, IFI16, IFI27L1, IFIT1, IFT122, IFT20, IFT22, IFT56, IGBP1, IGF2, IL11RA, IL17A, IL1R1, IL1RAP, IL20RA, IL22RA1, IL7R, ILK, IMMT, INIP, INPP5F, INS-IGF2, INSIG1, IP6K2, IPMK, IPO11, IPO7, IPO8, IPPK, IQCK, IQGAP1, IRAK1BP1, IRAK3, IRF2BP2, IRGQ, ISM1, ITFG1, ITGA5, ITGA6, ITGA7, ITGB1, IVD, IZUMO1, JADE3, JAG1, JAGN1, JCHAIN, JKAMP, JPT1, KAT2A, KAT7, KATNA1, KATNAL1, KATNIP, KAZN, KBTBD2, KBTBD6, KCMF1, KCNB1, KCNC1, KCNC2, KCND1, KCNG3, KCNH4, KCNH7, KCNJ14, KCNJ5, KCNK1, KCNK7, KCNMA1, KCNMB1, KCTD11, KCTD13, KCTD20, KCTD7, KDM4B, KDM5A, KIAA0232, KIAA0825, KIDINS220, KIF18B, KIF24, KIF2A, KIF2C, KIF3B, KIF5B, KIN, KITLG, KLC4, KLF1, KLF10, KLF11, KLHDC10, KLHDC8B, KLHL20, KLHL26, KLHL28, KLHL3, KLHL7, KLHL8, KLK1, KLKB1, KLRG1, KNOP1, KPNA3, KRT18, KRT26, KRT6A, KRTAP10-8, KRTAP2-4, KYAT1, KYNU, LAMP5, LAMTOR2, LAMTOR3, LARS1, LATS1, LATS2, LBR, LCE1E, LCMT2, LCN1, LCN2, LCORL, LDLR, LEPROTL1, LETM2, LGALS3BP, LGR4, LGTN, LHFPL2, LHFPL3, LHFPL4, LHX2, LILRA2, LILRA4, LILRB4, LIMA1, LIMK1, LIMK2, LIMS1, LIPC, LIPM, LLPH, LMAN1, LMAN2L, LMBR1, LMF1, LMNB1, LMNB2, LMNTD2, LMTK1, LONP1, LONRF1, LONRF3, LPGAT1, LRCH1, LRP1, LRP10, LRP11, LRP3, LRRC37A2, LRRC3B, LRRC42, LRRC4C, LRRC57, LRRC8A, LRRCC1, LRRFIP2, LRRIQ1, LRRK2, LRSAM1, LSM2, LSM6, LSS, LTF, LTK, LUC7L2, LXN, LYRM1, LYSMD4, LYZ, LZTFL1, MAD2L2, MAFB, MAGEA2, MAGEB18, MAGEH1, MAGI3, MAML2, MAMLD1, MAMSTR, MANEAL, MAP1S, MAP3K1, MAP3K3, MAP3K5, MAP3K8, MAP4K4, MAP6D1, MAPK13, MAPK6, MAPK8IP1, MAPK8IP2, MAPK9, MAPKAPK3, MAPRE2, MARCKS, MARK1, MAST1, MAST4, MATN1, MB21D2, MBNL1, MBOAT4, MCM4, MCTP2, MDC1, MDGA1, MED10, MED13L, MED14, MED15, MED16, MED17, MED18, MED20, MED23, MED25, MED27, MED28, MED6, MEF2A, MEI1, MEOX2, MEST, METAP1, METTL13, METTL14, METTL16, METTL23, METTL9, MFSD11, MFSD2A, MGAT5B, MGME1, MICA, MICAL2, MIF4GD, MINAR1, MINAR2, MIOS, MKNK1, MKRN2, MKS1, MLLT11, MMADHC, MMD, MMP16, MMP19, MMP24, MOB1A, MOBP, MOCS2, MORC2, MORF4L1, MORN4, MPDU1, MPP1, MPV17L2, MR1, MRC1, MRM2, MROH8, MRPL14, MRPL33, MRPL40, MRPL41, MRPL48, MRPL54, MRPS18A, MRPS28, MRPS5, MRPS7, MS4A13, MSANTD3, MSANTD4, MSH5, MSI1, MSI2, MSX1, MTA3, MTAP, MTFR1, MTFR1L, MTHFD2, MTMR1, MTMR10, MTMR4, MTRF1L, MTTP, MTURN, MTX1, MTX3, MVD, MVK, MXI1, MYB, MYBL2, MYC, MYH10, MYO19, MYO1A, N4BP2, NAA11, NAA38, NAA50, NAB1, NABP2, NADK2, NAGLU, NAMPT, NANOGP8, NAP1L4, NAPEPLD, NARS1, NAV2, NAXE, NBEA, NCAPG2, NCAPH, NCBP2L, NDC1, NDN, NDUFA2, NDUFAF2, NDUFAF6, NDUFAF7, NDUFS4, NDUFS7, NEK4, NEK7, NENF, NETO2, NEU3, NEXN, NFATC3, NFE2L1, NFIA, NFKBIB, NFS1, NFYA, NFYC, NGLY1, NGRN, NHLRC2, NHLRC3, NIP7, NISCH, NIT2, NKAP, NKX1-2, NLE1, NLGN1, NLN, NLRP11, NLRP5, NLRX1, NME5, NOLC1, NOMO3, NOSIP, NPAT, NPHP1, NPLOC4, NPTN, NPVF, NR0B1, NR1H2, NR2E1, NR2F6, NRBF2, NRBP1, NRP2, NRSN2, NRXN1, NSD3, NSDHL, NSFL1C, NSMAF, NSUN3, NSUN4, NSUN7, NT5C3B, NT5DC1, NT5DC3, NTAQ1, NTF4, NTSR1, NUB1, NUDT21, NUF2, NUP153, NUP155, NUP210, NXF1, NXPE3, OAS2, OBI1, OCEL1, ODAD4, OGG1, OGT, OIP5, OLFM1, OPA1, OPN3, OR10G7, OR10G8, OR10R2, OR2A5, OR4A16, OR4C6, OR4D5, OR4N2, OR4N5, OR52B4, OR52I1, OR5AR1, OR5I1, OR6X1, OR8H2, OR8U1, OR9A2, ORMDL2, OSCP1, OSGEPL1, OSGIN2, OSMR, OTOL1, OTUB1, OTUD3, OTUD4, P2RX5, P4HA1, P4HA3, P4HB, P4HTM, PACRGL, PAICS, PAK1, PALM3, PALMD, PANK3, PANX1, PAPSS2, PAQR4, PAQR5, PAQR7, PAQR8, PARD6B, PARP1, PARP11, PARP3, PARVB, PASD1, PATZ1, PBX2, PBXIP1, PC, PCBP3, PCBP4, PCDH10, PCDH11Y, PCDH12, PCDHAC1, PCDHB1, PCGF6, PCMTD2, PCNT, PCNX1, PCNX2, PCP2, PCSK2, PDCD2, PDE4D, PDE5A, PDE6B, PDE6H, PDE7A, PDE7B, PDE8B, PDGFRA, PDGFRL, PDK4, PDPK1, PDZD4, PDZD8, PEAK3, PEDS1, PEG10, PER2, PEX13, PGA3, PGAP3, PGBD5, PGGHG, PGK2, PHB1, PHB2, PHC2, PHF10, PHF11, PHF14, PHF2, PHLDA1, PHYH, PHYHIP, PI4KA, PIAS1, PIAS3, PID1, PIGS, PIGT, PIGX, PINK1, PIP4K2C, PISD, PKD2L2, PKIA, PKMYT1, PLA2G15, PLAC1, PLAC8, PLAGL1, PLCB3, PLEK, PLEKHB2, PLEKHG4B, PLEKHJ1, PLEKHM2, PLEKHM3, PLK1, PLK2, PLK3, PLSCR1, PLSCR4, PLXNC1, PMAIP1, PMEPA1, PMF1, PML, PMPCA, PNMA1, PNMA2, PNRC1, POC1A, POFUT3, POGZ, POLA1, POLD2, POLDIP3, POLE, POLR1G, POLR2G, POLR2I, POLR3A, POLR3B, POLR3D, POLR3G, POM121, POMK, POMT2, POP1, POP4, POPDC1, PORCN, POTEF, PPA1, PPAT, PPEF1, PPFIA3, PPIB, PPIL2, PPM1G, PPP1R11, PPP1R12C, PPP1R18, PPP2R2B, PPP2R5D, PPP2R5E, PPP3CA, PPP4R1, PPT2, PRAME, PRELID2, PREP, PRKAA2, PRKACG, PRKCZ, PRKD3, PRKX, PRNP, PROSER1, PRPH2, PRPS2, PRR11, PRRC1, PRRG1, PRSS3, PRXL2A, PRXL2C, PSMA5, PSMA6, PSMB1, PSMB2, PSMB3, PSMB6, PSMB7, PSMB9, PSMC1, PSMC6, PSMD11, PSMD3, PSMD6, PSMD7, PSMG3, PSPH, PTBP1, PTDSS1, PTGR2, PTGR3, PTHLH, PTK2, PTPA, PTPN2, PTPN21, PTPRG, PTRH1, PTRH2, PTTG1IP, PUS1, PUS3, PUS7L, PXT1, PYCR1, PYGL, PYGO2, QPCT, QTRT1, R3HDM1, RAB11A, RAB11FIP2, RAB18, RAB1B, RAB27A, RAB2B, RAB31, RAB35, RAB36, RAB3C, RAB4A, RAB6C, RAB9B, RABL6, RAD50, RAD51, RAD51D, RALBP1, RALGPS1, RANBP10, RANGAP1, RAP1GAP2, RAP2A, RAP2B, RASL11A, RASSF8, RAVER2, RBAK, RBBP8, RBBP9, RBCK1, RBFOX1, RBM14, RBM28, RBM34, RBM38, RBM43, RBMS2, RBMX2, RBPJ, RBPMS2, RDX, RECK, REEP1, REEP4, REG4, RELL2, REPS1, RERG, REST, RETREG3, REXO1, RFNG, RFWD3, RFX7, RGL1, RGS10, RGS7BP, RHBDL3, RHEBL1, RHOA, RHOBTB2, RHOC, RHOT2, RHOXF1, RHOXF2, RIDA, RIOK1, RIOX2, RIT1, RLIG1, RLN2, RMI1, RNASE1, RND2, RNF11, RNF111, RNF125, RNF144A, RNF157, RNF2, RNF24, RNF25, RNF40, RNF41, RNF44, RNF5, RNF7, ROCK2, ROGDI, RP1L1, RPIA, RPL10, RPL12, RPL13A, RPL15, RPL17, RPL18, RPL22L1, RPL23A, RPL29, RPL3, RPL34, RPL36AL, RPL6, RPL7L1, RPL8, RPLP2, RPP21, RPP25L, RPS16, RPS23, RPS25, RPS28, RPS6, RPS6KA5, RPS6KA6, RPS8, RPSA, RRAGC, RRAGD, RRM2B, RRP12, RRP1B, RRS1, RSPRY1, RTL1, RTN1, RTN2, RTN4RL2, RTP3, RUFY1, RUFY3, RUNDC3A, RUVBL2, RWDD3, RWDD4, RXRB, RYK, RYR2, S100Z, S1PR3, SACK1G, SAE1, SAMD15, SAP130, SASS6, SCAF11, SCAI, SCAMP3, SCD, SCD5, SCFD2, SCG2, SCG3, SCMH1, SCML1, SCN3B, SCN8A, SCRG1, SCRN1, SCRN3, SDC4, SDSL, SEC11A, SEC24D, SEC61A1, SEC61A2, SEL1L2, SEL1L3, SELENOT, SELENOW, SELL, SEMA4F, SENP1, SENP8, SERGEF, SERPINB6, SERPINI1, SESN3, SETD3, SETD5, SETMAR, SEZ6L, SGCA, SGK2, SGMS2, SGO1, SGSH, SH3BGR, SH3BP5L, SH3KBP1, SHARPIN, SHMT2, SHTN1, SI, SIDT2, SIK3, SIRT5, SIX4, SKP2, SLBP, SLC13A3, SLC14A1, SLC15A4, SLC16A1, SLC19A2, SLC1A1, SLC25A13, SLC25A16, SLC25A20, SLC25A25, SLC25A31, SLC25A5, SLC25A6, SLC26A8, SLC29A1, SLC2A1, SLC30A7, SLC33A1, SLC34A1, SLC34A2, SLC35A2, SLC35D1, SLC35E1, SLC35E3, SLC35F6, SLC35G1, SLC36A1, SLC38A2, SLC38A9, SLC39A3, SLC45A4, SLC5A6, SLC6A2, SLC6A8, SLC71A2, SLC75A1, SLC7A4, SLC7A5, SLC8A3, SLC9A1, SLC9A5, SLC9A6, SLC9B2, SLC9C2, SLCO5A1, SLK, SLMAP, SMAGP, SMARCA5, SMARCC1, SMARCC2, SMARCD1, SMC3, SMCR8, SMIM11, SMIM12, SMIM20, SMOX, SMPD1, SMPD3, SMYD2, SMYD4, SNAP25, SND1, SNRNP25, SNRNP35, SNRNP40, SNRPC, SNRPD1, SNRPD2, SNX10, SNX12, SNX27, SOCS2, SOCS5, SORBS2, SORT1, SOX4, SP1, SPACA7, SPAG5, SPAG6, SPAG7, SPART, SPATA20, SPATA7, SPATS2L, SPC24, SPDYE1, SPEF1, SPEM2, SPIN4, SPIRE2, SPMIP5, SPR, SPRR2G, SPRY3, SPRYD3, SPRYD4, SPTSSB, SPZ1, SQLE, SRD5A1, SRF, SRP72, SRPK1, SRPRA, SRPRB, SRSF2, SSBP3, SSNA1, SSR4, SSRP1, SSX4, ST8SIA5, STAT3, STIM2, STK17A, STK32B, STK32C, STK38, STK39, STMN3, STOM, STS, STT3A, STUM, STX2, STXBP1, STXBP2, STXBP5L, SUCLG2, SUCNR1, SUCO, SUDS3, SULT1C2, SUMO3, SUPT20H, SUPV3L1, SUV39H1, SUV39H2, SVOP, SWAP70, SYAP1, SYK, SYNE3, SYNRG, SYPL2, SYT10, SYT16, SYT4, TACC1, TACC3, TADA2A, TADA2B, TAF3, TAF4B, TAF9B, TAFA4, TARBP2, TARS1, TAS2R46, TBC1D13, TBC1D16, TBC1D3, TBC1D30, TBC1D4, TBC1D9, TBL1X, TBL2, TBX3, TBX4, TCEA3, TCERG1, TCF19, TCF25, TCFL5, TCOF1, TCP11L2, TCTN2, TDG, TDRD7, TECPR2, TEX10, TEX30, TFAM, TFAP2A, TFCP2, TFCP2L1, TFDP1, TFRC, TGFB1, TGIF2, TGOLN2, THEMIS2, THG1L, THOC1, THOC2, THRB, THSD7A, THUMPD1, TIFA, TIMM17B, TIMM23, TIPIN, TJP2, TK1, TLCD1, TLCD4, TLE3, TLR4, TM2D2, TMC2, TMCO1, TMEM101, TMEM106C, TMEM109, TMEM129, TMEM132E, TMEM134, TMEM138, TMEM141, TMEM143, TMEM164, TMEM167B, TMEM179B, TMEM181, TMEM184B, TMEM185A, TMEM209, TMEM230, TMEM234, TMEM237, TMEM245, TMEM248, TMEM266, TMEM268, TMEM35A, TMEM41B, TMEM43, TMEM47, TMEM64, TMEM86B, TMEM87A, TMEM88, TMEM9, TMEM98, TMOD2, TMOD3, TMPO, TMSB15B, TMUB2, TNFRSF10B, TNFRSF10C, TNFRSF21, TNFSF18, TNIK, TNNI2, TNNT2, TNR, TNRC6A, TNRC6C, TNS2, TOM1, TOMM22, TOMM34, TOP1, TP53AIP1, TP53RK, TPBG, TPD52, TPM3, TPO, TPP1, TPP2, TRAIP, TRAM1L1, TRAM2, TRIAP1, TRIB2, TRIM17, TRIM2, TRIM22, TRIM25, TRIM35, TRIM37, TRIP10, TRMT9B, TRPM4, TRPM7, TRPS1, TRPV3, TSACC, TSEN54, TSHZ2, TSLIG3C, TSPAN3, TSPAN31, TSPEAR, TSPYL1, TTC12, TTC13, TTC23L, TTC32, TTC39B, TTC4, TTLL4, TUBA1A, TUBA1B, TUBA1C, TUBB4B, TUBB8, TUSC3, TXN2, TXNL1, TXNRD1, TYROBP, UACA, UBAC2, UBE2D1, UBE2E1, UBE2E3, UBE2S, UBE2T, UBE2W, UBE3A, UBE4A, UBE4B, UBFD1, UBIAD1, UBL3, UBQLN4, UBR7, UBTF, UBXN10, UBXN11, UBXN6, UCK2, UFD1, UGDH, UGT3A2, UHRF1, UHRF2, ULK1, UNC119B, UNC13A, UNC45A, UNC50, UNC5D, UNC79, UNC80, UNK, UQCC2, URB2, URI1, URM1, USO1, USP1, USP18, USP22, USP3, USP31, USP36, USP37, USP5, USP51, USP54, USP6NL, UTP20, UTRN, VAC14, VAMP3, VAPA, VASH2, VCF1, VCL, VCX, VEGFA, VGF, VHL, VN1R1, VPS25, VPS33A, VPS33B, VPS37C, VTI1A, VTN, VWA2, VWA5B2, WASF1, WBP1, WBP1L, WDFY2, WDR17, WDR3, WDR41, WDR54, WDR77, WDTC1, WNK1, WNT11, WNT3, WNT5A, WSB2, XBP1, XIAP, XKRX, XPNPEP1, XPO4, XRCC6, XYLB, YAP1, YARS1, YES1, YIPF3, YIPF5, YIPF6, YLPM1, YOD1, YPEL5, YRDC, YWHAB, YWHAQ, ZBED8, ZBTB1, ZBTB11, ZBTB3, ZBTB34, ZBTB35, ZBTB41, ZBTB48, ZBTB49, ZBTB7C, ZC3H18, ZC4H2, ZCCHC18, ZDHHC12, ZDHHC16, ZDHHC18, ZDHHC20, ZDHHC8, ZFAND1, ZFAND2A, ZFAND4, ZFHX3, ZFP36L1, ZFP36L2, ZFP69B, ZFPL1, ZFR, ZFYVE1, ZFYVE19, ZHX1, ZHX3, ZMYM1, ZMYM3, ZMYND11, ZMYND15, ZNF124, ZNF134, ZNF138, ZNF140, ZNF141, ZNF146, ZNF180, ZNF208, ZNF212, ZNF23, ZNF256, ZNF26, ZNF264, ZNF280D, ZNF284, ZNF292, ZNF311, ZNF326, ZNF34, ZNF367, ZNF382, ZNF385A, ZNF417, ZNF449, ZNF473, ZNF479, ZNF483, ZNF490, ZNF510, ZNF521, ZNF527, ZNF549, ZNF567, ZNF57, ZNF584, ZNF585A, ZNF587, ZNF618, ZNF629, ZNF639, ZNF658, ZNF667, ZNF687, ZNF692, ZNF705D, ZNF714, ZNF721, ZNF74, ZNF740, ZNF75A, ZNF776, ZNF778, ZNF790, ZNF791, ZNF879, ZNF91, ZNRD2, ZNRF2, ZSCAN25, ZSWIM4, ZZZ3
Column: pone.0103744.s006.xls-cellular_models-genes-symbol
Caption: on the transcriptomic data of H295 cells with or without the knock-down of IGF2 (**Table S4**)  Transcriptomic studies on cellular models. Cellular models-genes worksheet bar: ratios of gene expression with and without IGF2 knock-down in different experiments with cellular models. Log2r:Log2 of the ratio. si.serum and si.noserum: experiments of 5-day IGF2 extinction with IGF2 siRNA with complete or depleted culture medium, respectively. Experiments with 2 (d2) or 10 (d10) days of IGF2 knock-down by shRNA (sh) in 3 independent clones (.1, .2, .3) are also reported. Finally, mean of the ratios (log2r.mean) and p-values of paired t-test in the 8 independent experiments are highlighted in yellow. Only genes with significant p-values are indicated. A list of the genes without significantly different expression is available upon request. Cellular models-pathways worksheet bar: pathways with enrichment in cells with or without IGF2knock-down. Up genes (in red): genes up-regulated when IGF2 is knocked-down. Down genes (in green): genes down-regulated when IGF2 is knocked-down. In the “Summary” column, the enrichment in up or down-regulated genes of the pathway in cells without IGF2 extinction (IGF2-high ACC cells) is specified. A list of the pathways without enrichment in IGF2-high or IGF2-low cells is available upon request.(XLS)  Click here for additional data file

Genes (189): ADAM2, ADK, ADO, ADPGK, AGPAT4, ALDH1B1, ALPL, AMPD2, ANGPTL2, ANKRD52, ANLN, AP1AR, AP4B1, AP5S1, APEH, ARL2, ARRB2, ATF6, ATP23, ATXN7L3B, BAG1, BMS1, C10orf88, CBLB, CCNE1, CD109, CDIN1, CDK8, CDS2, CEACAM21, CENPH, CERS5, CHKA, CLGN, CLIP4, CNRIP1, COMMD6, COX15, CRLF3, DBF4B, DCBLD2, DDX21, DICER1, DNER, DTX3, EDEM1, EIF2AK4, EIF3A, EMID1, EMX2, EPS15, ERLIN2, ESD, ESR2, ETNK2, EVC, FBXO22, FBXO9, FN1, FYCO1, GALC, GALK2, GART, GCLM, GID4, GINS4, GMFG, GRK3, GSN, HACD3, HDDC3, HNRNPA1, HOXA4, HPCAL1, ICAM3, IL1R1, IL20RA, INPP5F, IPPK, JADE3, JPT1, KCNG3, KLF11, KYNU, LILRA2, LMF1, LONRF3, LRRC57, LTF, MAP3K8, MCTP2, MED28, METTL13, MINAR1, MMD, MORC2, MRPS5, MXI1, NAPEPLD, NAXE, NDUFAF7, NENF, NRBF2, NRBP1, NT5DC3, NTAQ1, OPN3, OSCP1, OTUB1, PARD6B, PARP3, PATZ1, PBX2, PCMTD2, PCNT, PDGFRA, PDZD8, PHC2, PIGX, PIP4K2C, PLAGL1, PLXNC1, PPA1, PPIB, PPP1R12C, PSMD6, PTPN21, PTPRG, PYGL, RAP2A, RBM14, RBMS2, RIDA, RTN1, SCAI, SCRN3, SEC11A, SEC61A2, SEL1L3, SH3KBP1, SHTN1, SIK3, SLC13A3, SLC15A4, SLC16A1, SLC35G1, SMC3, SMPD1, SORT1, SPART, SPATS2L, SPRYD3, SSBP3, SYK, TAF4B, TARBP2, TFCP2L1, THOC2, TMEM134, TMEM141, TMEM230, TMEM64, TMEM98, TMOD2, TMOD3, TMPO, TPP2, TRAIP, TRIAP1, TRIM37, TRMT9B, TRPM7, TSHZ2, TTC23L, TTLL4, TYROBP, UBE2D1, UBE3A, UBIAD1, UGDH, UHRF2, ZDHHC20, ZFYVE19, ZNF124, ZNF134, ZNF521, ZNF639, ZNF658, ZSCAN25
Column: pone.0103744.s007.xls-Feuil1-Unnamed_0
Caption: in tumor and cellular models, which are potential targets of IGF2, are listed in **Table S5**  IGF2 targets in adrenocortical carcinoma and H295R cells. This table shows the genes regulated in the same way (up or down-regulated) in tumors and cellular models. log2(ratio IGF2-/IGF2+): mean of log2 ratios of the 8 experiments in cellular models (see table S3). PairedTTest.pvalue: p-value of the paired t-test performed on the 8 independent experiments in cellular models (see table S3). moderate T-test p.values: p-values of the Limma test performed between IGF2_high and IGF2-low carcinoma. log2(Fold change IGF2-/IGF2+): log 2 of fold change, IGF2-low carcinoma over IGF2-high carcinoma. In red: genes positively correlated to IGF2. In green: genes negatively correlated to IGF2.(XLS)  Click here for additional data file

Paper: PMC4121173 (part 1 of 2)
